Paper: PMC8974098
Gene lists read by software from the paper's tables and supplementary files (Rummagene). Names were converted to human gene symbols, whatever the organism studied; row order is not kept.

Column: 12967_2022_3355_MOESM1_ESM.xlsx-Table_S2-Table_S2_The_marker_or_pathway_genes_of_immune_signatures_stemness_and_pathways
Caption: uveal melanoma (UVM). For each RSEM normalized gene expression value, we added it to **1**  Additional file 1: Table S1. A summary of the datasets used in this study. Table S2. The marker or pathway genes of immune signatures, stemness, and pathways. Table S3. Proteins with significant expression correlations with DEPTH2 scores in at least 5 cancer types. Table S4. Spearman correlations between DEPTH2 score and drug sensitivity (IC50 values) of cancer cell lines to 265 compounds. Table S5. Correlations between ITH scores inferred by six different algorithms within individual cancer types
Genes (6): FOXP3 CTLA4 IL5 IL4 GPR15 IL32

Column: 12967_2022_3355_MOESM1_ESM.xlsx-Table_S2-Unnamed_1
Genes (12): CD3E CD247 ITGAL PTPRC CD8A CD2 ITGB2 CD28 CD3D CD3G THY1 ICAM1

Column: 12967_2022_3355_MOESM1_ESM.xlsx-Table_S2-Unnamed_4
Genes (13): GPR146 MX2 MX1 IFIT1 DDX4 IFIT2 SELP ISG20 AHR IRF7 IFIT3 TNFSF10 RSAD2

Column: 12967_2022_3355_MOESM1_ESM.xlsx-Table_S2-Unnamed_5
Genes (107): TRIM24 HMGA2 MTREX XRCC5 EIF2B3 TET1 PLRG1 SIRAL1 UTP6 TEX10 ARMCX2 NMNAT2 MMADHC CENPH IGF2BP1 EIF2AK4 MRPL3 FST ROR1 SOHLH2 RARS1 FZD2 APLP1 OSTC MED20 GPR176 GDF3 MYCN UBE2K BMPR1A HDAC2 HAUS1 ERCC2 ACTRT3 FANCB ATP11C INHBE LIN28B ORC1 BBS9 CENPI RPF2 KIF7 XPOT DNMT3B DACT1 UGGT2 RTRAF C14orf119 RAD1 DIMT1 PFAS TM2D2 PLAA CDC123 SAMM50 HESX1 ARMC9 DLGAP5 SNRPD3 TBC1D16 CCL26 IARS1 SNX8 DCUN1D5 SEC11A DTD1 CPSF3 DHX15 MTHFD1L RRAS2 RIOK2 HTR7 SLC24A1 BCKDHB SLC25A3 HAUS6 HAT1 GBE1 ALX1 KIF20A RARS2 PDHB TRPC4 FGF2 DPH3 IPO5 GNL2 ASCC3 NREP TRNT1 DDX1 RAB3B MIS18A HDX MTHFD2 CDH6 ICMT GPX8 DIAPH3 MSH6 XXYLT1 TBCE BOD1 HAS2 PAICS ADH5

Column: 12967_2022_3355_MOESM1_ESM.xlsx-Table_S2-Unnamed_6
Genes (126): PKMYT1 ANAPC16 MCM7 HDAC1 MCM2 PTTG2 ANAPC10 GADD45B YWHAZ ANAPC13 CDKN2C CCNB2 ANAPC11 SFN CDKN1A ATM CDKN2A SMC3 GADD45G TGFB3 MCM5 CDC25B BUB3 CCND2 CUL1 STAG2 YWHAE CDKN2B SMAD3 CCNE2 YWHAG ORC5 E2F2 CHEK1 MAD2L1 MCM6 MYC CDKN2D CDC25C PCNA ORC2 CDKN1C ORC4 TFDP2 SKP2 ATR E2F5 E2F4 CDC25A CDKN1B CCNE1 CDC14B RBL2 CCNB3 WEE2 STAG1 CDC6 ZBTB17 CCND1 ANAPC5 YWHAB CDK7 HDAC2 ORC1 CCNH SMC1A TGFB1 FZR1 GSK3B SKP1 CHEK2 RAD21 MAD1L1 PRKDC CDK4 BUB1B ANAPC1 TGFB2 CDC27 ANAPC2 E2F3 MAD2L2 PLK1 YWHAH MCM3 CCNA1 YWHAQ WEE1 ORC6 ANAPC4 CCND3 CCNB1 E2F1 CDC16 CDC7 CDC14A MCM4 EP300 ORC3 GADD45A SMAD2 CDK1 BUB1 TP53 ANAPC7 DBF4 CDC23 PTTG1 MDM2 CDC26 CDK2 ESPL1 TTK CREBBP SMC1B RB1 TFDP1 CDK6 SMAD4 RBL1 CDC45 ABL1 CDC20 RBX1 CCNA2 ANAPC15

Column: 12967_2022_3355_MOESM1_ESM.xlsx-Table_S2-Unnamed_7
Genes (36): FEN1 RPA1 POLE RNASEH2B RFC1 MCM4 MCM3 RNASEH2C RFC5 DNA2 POLE2 MCM7 RFC3 POLD4 RPA2 POLE3 RPA3 POLA2 PRIM2 RFC2 LIG1 MCM2 PRIM1 RNASEH1 POLE4 POLA1 MCM5 POLD3 RPA4 POLD2 RNASEH2A POLD1 RFC4 PCNA SSBP1 MCM6

Column: 12967_2022_3355_MOESM1_ESM.xlsx-Table_S2-Unnamed_8
Genes (154): ATP6V1D WNT1 LRP6 WNT6 RHOA AKT3 WNT2 PRKAA2 PIK3R3 PIK3CB ATP6V1C1 FZD10 WNT10A FZD1 TELO2 RHEB STRADA ATP6V1B2 MAPK1 EIF4E1B TNF LPIN2 RPS6KB2 WNT5A DDIT4 FZD8 WDR24 SLC38A9 SESN2 LAMTOR1 PIK3R1 SKP2 WNT8B DEPDC5 RPS6 TNFRSF1A NRAS INSR PRKAA1 FZD3 INS PRKCB MAPK3 ATP6V1G2 RPS6KA6 RRAGA FZD9 NPRL3 CAB39 WNT5B ATP6V1C2 SGK1 TTI1 ULK1 EIF4E KRAS ATP6V1G3 LAMTOR3 EIF4E2 CASTOR2 ATP6V1F SOS2 SLC3A2 WNT8A HRAS RNF152 LRP5 GRB10 RRAGC WNT9A LPIN3 WNT2B AKT1 RPS6KA1 PDPK1 WNT3A FNIP1 TBC1D7 WNT9B WNT3 WNT10B SOS1 STRADB FZD6 IKBKB LAMTOR5 WNT7B RPS6KA3 ATP6V1E2 WNT11 WNT7A EIF4B DEPTOR DVL3 MAPKAP1 LAMTOR4 CASTOR1 DVL1 GSK3B PRR5 LAMTOR2 STK11 RAF1 PIK3CA NPRL2 ATP6V1G1 PTEN GRB2 FLCN MTOR PIK3R2 MLST8 RRAGB MAP2K2 IGF1 DVL2 RPS6KA2 ATP6V1A WNT16 BRAF ULK2 PIK3CD ATP6V1B1 ATP6V1E1 RPTOR AKT2 LPIN1 RICTOR FNIP2 MIOS FZD2 PRKCG FZD7 CLIP1 WDR59 MAP2K1 WNT4 RPS6KB1 FZD5 AKT1S1 SLC7A5 TSC1 SEC13 IRS1 PRKCA CHUK CAB39L FZD4 RRAGD IGF1R SEH1L ATP6V1H EIF4EBP1 TSC2

Column: 12967_2022_3355_MOESM1_ESM.xlsx-Table_S2-Unnamed_9
Genes (294): MAP3K2 NGFR RPS6KA2 RASGRP4 CACNA2D4 IRAK1 PGF NGF PLA2G4F EGFR CACNG4 RAC1 EFNA3 MAPKAPK5 PLA2G4E ANGPT4 ANGPT2 MAP3K4 PLA2G4A FGF6 TGFB1 PLA2G4C PTPN5 CACNA1H EPHA2 CACNA1G RAP1B PPP3R2 RAC3 BRAF NFKB1 PDGFD MAPKAPK3 SRF PRKACB CDC42 PPP3CC CACNA1A NFATC1 FGF10 PPP3CB DUSP9 ELK4 MAPK3 CASP3 MAP3K11 ATF4 MAP3K14 IRAK4 GRB2 NTF3 DDIT3 PPP3R1 CDC25B PRKACG PAK2 NTF4 DUSP10 MAP2K7 TRAF6 TGFB2 TGFA MAP2K4 FGF16 TAOK2 FGF1 EFNA4 ARRB2 MAPK7 KIT MAP3K1 CACNB1 AREG CACNG1 GADD45G PRKCG RELA CRKL ERBB3 STMN1 STK4 CACNG3 VEGFA RRAS FGF5 PRKCB NTRK1 RAC2 GADD45B FGFR3 CACNA1B FGF2 IGF1 MAPK14 CACNG2 VEGFD CSF1 CSF1R FAS DUSP1 MAP2K1 EFNA1 HSPA6 ERBB4 MAP2K2 MAP3K3 VEGFC IL1R1 NR4A1 MAP3K8 PAK1 CACNA2D3 NFKB2 IGF2 ATF2 DUSP8 MAP4K3 INSR MAPK8IP2 PRKCA JMJD7-PLA2G4B PDGFC RASGRP2 CHUK HGF TNF HSPA1B MAPK8IP3 TAOK1 MAP2K3 RPS6KA1 DUSP6 STK3 FGFR4 GADD45A IL1RAP FLT1 PPP5C NF1 MET DUSP3 MAP2K6 CACNA2D1 TRADD RPS6KA3 AKT2 PDGFB MAP3K6 MAP3K5 HSPA8 TAB2 FGFR1 FGF8 MKNK2 TRAF2 MAPT EFNA5 CACNA1F NFATC3 INS TAOK3 CACNB2 FLT3 MAPK13 FGF3 ELK1 MECOM RAP1A SOS1 RAF1 IL1B HSPA1A MAPK10 FGF20 ANGPT1 TGFB3 FASLG RPS6KA4 MAP3K7 CACNG8 BDNF TGFBR2 MRAS MAPK8IP1 CD14 EFNA2 TEK ARRB1 CACNA2D2 MAPK1 FGF17 FGF21 NLK MAPK9 CACNG7 RELB DUSP16 HSPA1L PLA2G4B GNG12 CACNA1D MKNK1 LAMTOR3 MYD88 FGF18 MAP4K1 FGF9 AKT1 IKBKB FGF22 PPM1A PLA2G4D PDGFRA RASA1 TP53 MAP2K5 KDR KITLG TAB1 RPS6KA6 RASGRP3 MAP3K13 KRAS JUND RAPGEF2 PPP3CA FLNB CACNG6 IGF1R CACNA1I GNA12 RASGRF1 RRAS2 DAXX MAX MAPKAPK2 FLNA FGF23 PTPN7 FGF4 CACNA1E FGFR2 DUSP7 CACNA1S MAP3K12 VEGFB CACNG5 NRAS PTPRR NTRK2 DUSP5 ECSIT MYC CACNB4 MEF2C FLNC FLT3LG TNFRSF1A MAPK12 DUSP4 JUN HSPB1 FGF7 CACNB3 FGF19 MAP4K4 EGF PPM1B PDGFA FOS MAPK11 TGFBR1 IKBKG HRAS HSPA2 IL1A DUSP2 RASGRF2 ERBB2 ARAF RPS6KA5 RASA2 CRK SOS2 EREG MAP4K2 CACNA1C MAPK8 AKT3 PRKACA MAP3K20 FLT4 PDGFRB RASGRP1

Column: 12967_2022_3355_MOESM1_ESM.xlsx-Table_S2-Unnamed_10
Genes (354): TLR2 EPOR PIK3CA FGF16 CDK6 PPP2R3C RELA PKN3 CREB3L4 TNN ANGPT2 CREB3L1 KDR PPP2R5C PPP2R5B IL6R CCNE2 TCL1A PPP2R2C PDGFC IL2RA ERBB4 COL4A4 EFNA1 VEGFD ANGPT1 IFNA1 AREG IFNAR1 IFNA21 LPAR1 ITGA11 IFNA8 IRS1 MTCP1 CCND3 IGF1R OSM GYS1 LAMB1 IFNA10 LAMC2 PPP2R5A PPP2R3A FGF23 CCND2 CREB3 ATF4 TNXB PDGFB THBS3 VTN PIK3R1 CCND1 FGF20 ITGA4 G6PC1 CREB5 LPAR5 IBSP PTEN MAGI1 MAPK3 COL4A3 ITGB1 VEGFB CASP9 F2R CHRM1 RPS6KB1 PRLR IL2RG IFNA14 IKBKB CHUK RPS6KB2 GSK3B STK11 CHRM2 C8orf44-SGK3 AKT1 LAMB2 GRB2 CHAD PRKAA1 BCL2L11 FGF5 COL6A2 DDIT4 MLST8 FGFR2 PIK3AP1 COL2A1 ERBB3 FLT3LG COL6A5 HSP90AA1 ITGB4 SPP1 IFNB1 GH2 GNG3 ITGA5 COL4A1 FGF10 FASLG PPP2R3B LPAR4 BCL2 YWHAZ PDPK1 NGF GNG10 NTRK2 THBS2 IL2 AKT3 IFNAR2 HSP90AB1 IL7 TEK SOS1 LPAR2 HGF GNGT1 NTF4 ITGA3 MAP2K1 PIK3R6 LAMB3 ITGA9 EIF4B PRL NTF3 NGFR PCK2 GH1 IGF2 COL6A6 GNB3 GNB1 PPP2CA ITGA6 GNGT2 IL2RB GHR THBS4 MYC VWF FGF18 GNG11 ANGPT4 FLT4 FGF2 JAK2 FGF7 EFNA3 RHEB YWHAE FGF17 GNG4 YWHAG CDK2 ITGB3 VEGFC MAGI2 COL9A2 EFNA5 COL9A1 RPTOR FGF9 PDGFRA TNC ITGA8 ITGB6 IL6 GYS2 EIF4EBP1 CSF1R LAMA2 MAP2K2 RAC1 SGK2 FGF8 EFNA4 PGF CDK4 CSH1 PIK3R2 PPP2R5E PDGFA NOS3 PDGFRB PHLPP1 EIF4E2 FGF4 BCL2L1 EREG IFNA5 ITGB7 IL4 TCL1B GNG8 RBL2 AKT2 PRKCA TLR4 CDC37 COL6A1 FGF22 GNB5 FGF1 GNG13 IFNA17 YWHAB CSF1 INS IL3 ITGA2B IGH INSR COL4A6 GNG12 ITGAV IL4R FGF21 FN1 GNB2 RXRA IL7R BRCA1 NRAS LAMA5 EGF PPP2R2D CREB3L2 IGF1 HSP90B1 MAPK1 ITGB8 CREB1 KITLG EPHA2 KRAS LPAR3 TP53 JAK1 CSF3 NFKB1 MCL1 COL4A2 PDGFD YWHAH FGFR4 FLT3 CCNE1 ITGA10 IFNA13 PIK3R3 FGFR3 FOXO3 GNG7 EFNA2 LAMA1 FGF19 KIT TSC1 MET EIF4E1B RAF1 PCK1 CDKN1B RPS6 ITGB5 TSC2 PRKAA2 PHLPP2 LAMC1 PKN2 ATF2 PIK3CG PTK2 YWHAQ IFNA4 ATF6B PIK3R5 LAMA3 SYK LAMB4 THBS1 PPP2R2A COL1A2 ITGA7 G6PC3 RELN COMP CRTC2 GNG5 FGF6 CD19 LPAR6 LAMC3 PPP2R5D EIF4E FGFR1 IFNA7 SOS2 PPP2R2B GNG2 BDNF PIK3CD PPP2CB COL1A1 IL3RA EGFR IFNA6 TGFA MTOR COL6A3 NTRK1 NR4A1 HRAS CSF3R THEM4 ITGA1 COL9A3 ITGA2 OSMR IKBKG CSH2 PKN1 FGF3 IFNA16 CDKN1A CREB3L3 EPO GNB4 SGK3 LAMA4 BAD MYB MDM2 IFNA2 FLT1 PIK3CB SGK1 COL4A5 G6PC2 JAK3 ERBB2 PPP2R1A PPP2R1B TNR VEGFA
